Source: Rummagene, which extracts columns of genes from supplementary tables. Genes are given as human symbols even where the study used another organism, and not in the table's order.

Genes (11): AKT1 AR BCL2L1 CCND1 EGFR ESR1 PPARG PTGS2 RELA RUNX2 VEGFA
Column: BMRI2022-7864976.nxml--Drug-disease_targets
Caption: of the core-enriched proteins and their corresponding components were all less than -5 kJ•mol−1 (**Table 4**)  Component-target molecular dockingQuercetinAKT1NFKBIACCL2IL1BSTAT3ICAM1EGFTP53EGFRFOSCASP3PTGS2JUNMMP9IL6TNFHIF1AVEGFAMYC

Genes (11): CASP3 IL6 JUN MAPK1 MDM2 MMP2 MMP9 NFKBIA SPP1 TNF TP53
Column: BMRI2022-7864976.nxml--Unnamed_1

Genes (11): APP CD40LG ERBB2 GSK3B HMOX1 ICAM1 IFNG IL4 MAPK14 MET PPARA
Column: BMRI2022-7864976.nxml--Unnamed_2

Genes (14): AKT1 CASP3 CCL2 CXCL8 EGFR FOS GSK3B IFNG IL1B MYC NFKBIA PRKCA RELA TP53
Column: BMRI2022-7864976.nxml--Unnamed_3

Genes (16): AKT1 CCL2 CXCL8 ERBB2 IFNG IGF2 IL1A MAPK1 MAPK8 MDM2 MMP9 MYC NFKBIA NOS3 SPP1 STAT3
Column: BMRI2022-7864976.nxml--Unnamed_4

Genes (6): CCL2 COL1A1 CXCL8 IL1B NOS3 SERPINE1
Column: BMRI2022-7864976.nxml--Unnamed_5

Genes (16): BCL2L1 COL1A1 EDN1 ERBB2 ICAM1 IL4 IL6 ITGB3 JUN MAPK8 MET MMP3 SERPINE1 STAT1 TNF VCAM1
Column: BMRI2022-7864976.nxml--ID

Genes (13): CASP8 EGF ERBB2 HIF1A IGF2 IL4 IL6 JUN MAPK1 MAPK14 MMP3 NFKBIA SPP1
Column: BMRI2022-7864976.nxml--Description

Genes (14): CASP3 CASP8 EDN1 EGF FOS GSK3B HMOX1 IL1B IL6 MAPK14 MET PRKCA PTGS2 RELA
Column: BMRI2022-7864976.nxml--Protein

Genes (19): AKT1 CASP3 CCL2 EGF EGFR FOS HIF1A ICAM1 IL1B IL6 JUN MMP9 MYC NFKBIA PTGS2 STAT3 TNF TP53 VEGFA
Column: BMRI2022-7864976.nxml--Target_protein

Paper: PMC9900250
